Paper: PMC8786778
Source: Rummagene, which extracts columns of genes from supplementary tables. Genes are given as human symbols even where the study used another organism, and not in the table's order.

Column: 43440_2021_322_MOESM1_ESM.docx-0-Primer
Caption: Supplementary file1 (DOCX 3965 kb)
Genes (6): HMOX1, CHAC1, MYC, ACTB, ATF3, PMAIP1
